Paper: PMC10094484
Gene lists read by software from the paper's tables and supplementary files (Rummagene). Names were converted to human gene symbols, whatever the organism studied; row order is not kept.

Column: ijms-24-06338.nxml--Gene_Inheritance
Genes (9): VPS13C, ATP13A2, SNCA, SYNJ1, DNAJC6, VPS35, RAB39B, GBA1, LRRK2
